Paper: PMC6161647
Gene lists read by software from the paper's tables and supplementary files (Rummagene). Names were converted to human gene symbols, whatever the organism studied; row order is not kept.

Column: jmedgenet-2017-105146.nxml--Genes
Caption: 2A, and HLA-A*02:07 was the top classical HLA-A allele tagged by Cys99 (OR=2.06, Pbinary=2.07×10−12; **table 1**)  Associations of HLA amino acid residues with Graves’ disease risk in Han ChineseCases (n=1468)HLA-AHLA-BHLA-CHLA-DPA1HLA-DPB1HLA-DQA1HLA-DQB1HLA-DRB1
Genes (8): HLA-DPA1, HLA-DRB1, HLA-DQB1, HLA-B, HLA-DPB1, HLA-C, HLA-A, HLA-DQA1
